Source: Rummagene, which extracts columns of genes from supplementary tables. Genes are given as human symbols even where the study used another organism, and not in the table's order.

Genes (1400): NDUFS3, ATOX1, KAT7, CTNND1, TRMT1L, NKRF, HNRNPA3, RPS3A, TK1, DERL1, MAP4, TXN, PCLAF, DLAT, HLA-A, UMPS, ARID2, MRPL15, DSG1, FASN, BZW1, XRCC1, LRRFIP1, CETN3, LMNB2, KIF22, DIMT1, DOK1, PELO, USP7, TRIO, COPS6, HDAC6, CBX2, DDX21, SURF4, METAP1D, SMARCB1, KIN, EEF2, CLUH, NUP160, DDB2, OGFR, ERCC2, PCYOX1, PPME1, TPX2, HDAC2, CLU, H1-10, HSPA4, ANXA11, CCT5, VDAC2, RAB6A, CYFIP1, CWF19L1, DPM1, SEPTIN7, CALCOCO1, HNRNPC, KIF23, POR, RPL36, UBTF, BAZ1B, TTLL12, POLR2A, MRPS9, ZNF185, SAP18, UBXN1, ADNP2, LARP7, CARM1, RPL22, PDIA3, SPCS2, FXR1, CKAP4, CTPS1, ELP6, SF3B3, MIF, EEF1B2, DAGLB, FKBP8, MYOF, GTF3C1, ATP5PF, PTPN23, RBM8A, BAZ2A, PRRC2B, MBD3, MAGED2, HSPA9, VAPB, GCLM, WDR45B, CAST, GLOD4, DSTN, EXOSC7, HSPA14, RNMT, TRNT1, ZCCHC8, STT3A, BANF1, BMS1, POLD2, CNOT12, PHLDB1, BCCIP, GIGYF2, AHNAK, TRIM65, RAB1A, RER1, EMD, U2SURP, SLC2A1, MACROH2A2, NES, ZC3HAV1L, SLC7A5, RPL7A, SUPT6H, EBP, ARL15, FAM120A, CWC22, RBM22, ASPH, ATP1A1, TSR1, GGCT, TMEM43, CCT3, SLC25A13, RNF213, CFL1, EEF1A2, RAB14, KPNA3, MOCS2, CSRP2, YWHAQ, TRIP12, XPO7, VIM, NME1, NAP1L1, TUBB6, SFPQ, ARGLU1, RPLP1, CHEK1, CAPZB, HNRNPA0, SKP1, ERH, RPL29, RPS7, NAA40, GRB2, UQCRC1, SCFD1, SPRYD4, DSC1, ANXA1, IPO11, PRDX3, CWC15, NUP133, MRPS6, PSMC4, NDUFV2, NOL9, HNRNPH1, SMCHD1, MYH9, RPS15, NUCLEOLIN, SPTLC2, FARSB, RPN2, ACP1, LRRC47, PDCD2L, DRG1, CAPZA1, DNMT1, RPS5, SRPK1, MYD88, ITPA, CCDC9B, GANAB, GCLC, ADA, KDM2A, SFXN1, MRPL38, MRPS28, SQLE, RPL9, PSMD8, BCAT1, EIF2B2, TSPYL5, SNRPA1, ZFR, TRA2A, CSNK2A2, FLNC, PDIA6, SPAG5, ARL1, AIMP1, MSH6, RRP1B, SF3B2, PSMC6, FN3KRP, PHF14, HNRNPAB, CBS, PSMD1, SRSF10, ABHD14B, RAP1B, PPP2R2A, TEX10, DDX27, MCM5, CDKN2AIP, SAFB2, PARS2, ALDH18A1, SRM, PRPF6, UBE2L3, HNRNPL, SLC25A5, SNX8, GNL3, SRSF7, HPRT1, PRKRA, FAM120B, DDX1, LIG3, HMMR, SFN, DNAJC13, EIF2B3, TUBA1B, IMPDH2, PSMD9, PTPN11, XPO5, XRN1, YWHAE, HDAC1, ZC3H11A, FLOT1, NSUN5, MTPAP, PKM, SNRNP40, GATAD2B, KMT2A, XRN2, PRDX4, SFXN3, NPM1, TUBB, GMDS, RTF1, EED, PABPC1, NEIL2, RAB8B, CIAO3, AP3M1, LETM1, PABPC4, ATP2B1, SCAF1, C1QBP, EIF6, POLDIP3, THOC1, CDK2, BCLAF1, MACROH2A1, RRM2, NUMA1, RARS1, ESYT1, GTF2H4, GEMIN5, AHDC1, DNAJA1, TUFM, SPRYD7, LANCL2, SHC1, MASTL, ARFGAP3, CCT6A, EIF2AK2, CHORDC1, STEAP3, SNW1, CDC5L, ZFP36L1, GBF1, RBM12B, RELA, TBCD, DYNC1H1, CAMK2G, VRK3, FARSA, SMAP1, PRPF8, TRIM5, SYNE1, VCP, RPL35, SH3GLB1, DNPEP, HSPA8, GFPT1, ANP32B, PLCD3, SNRNP70, CARMIL2, PUF60, STXBP3, EIF3A, RAD23A, SNRPD1, UHRF1, NSF, SLC25A6, KCTD6, ATP5F1B, CDC20, ACAD9, POLR2H, YBX3, RTN4, TIGAR, ACSL3, ELAVL1, DOCK7, CTNNBL1, DHX8, ATXN10, NUBP2, EZHIP, NCAPG, GNA13, IPO5, ATP5PB, FABP5, GSR, MDC1, GTF3C4, ATP5PD, HNRNPH3, SLAIN2, CNOT1, NCAPH, MRPS11, NFU1, RBM39, GTF2H1, PDCD6IP, DNMT3A, RPL23A, HNRNPR, SRRT, STRAP, ITGB1, ISCA2, NAT10, DHX30, PRKAR2A, TMPO, RNF2, SLIRP, PCMT1, KIF20A, XPO1, MOGS, CCT7, CIAPIN1, POLR2L, ILF2, ABCF1, IDH3B, RPP30, RPS17, ITGAV, KIF5B, RUVBL1, SRP68, PALM2AKAP2, ZMYND8, TONSL, FBL, TASOR, CNN3, EEF1G, SUPT16H, NUDT16L1, GSK3B, CYC1, TSPYL2, CHLSN, LUC7L3, ZNF326, TECR, RCOR3, EIF3G, TRMT61B, GNG12, CDC73, WTAP, LPCAT3, DNTTIP2, GART, RPS14, LYPLA2, EIF2B1, STAT1, ACO2, DHX15, TXNL1, MTA2, UBR4, ATP2A2, LEO1, RPL5, CTNNA1, RAB18, YWHAG, MTHFD1L, TNS3, FTSJ1, KDM1A, PTBP1, MRPS24, ADNP, PHB1, TAGLN2, GRWD1, RPL18A, UQCRC2, AMPD2, PRMT1, PGRMC2, EIF3B, FBXL18, SLC16A1, HSPBP1, NUP107, EIF4G1, ERCC3, KIF2C, RFC4, RPS13, SENP7, MBD2, DPYSL3, RAB21, EFHD2, IKBKG, CAPN1, SMARCE1, ELOC, DYNC1I2, DHX9, CDC37, CHAF1A, RPL23, NFKB2, LMNA, DLG1, WDR76, ERO1A, MRPS2, MRPS26, H1-0, CHAMP1, NRBP1, RPRD1B, PTCD3, SMYD5, NSDHL, SRSF1, TUBGCP3, RPN1, SEC23B, MKI67, POLR2G, ZC3HAV1, CNN2, FTO, FRG1, NCBP1, ANKRD17, KIFC1, ZNF638, RPS20, ISOC1, VPS28, AHCTF1, DEK, HSD17B11, CHD4, DHX36, TSN, EIF4E, ATG3, UBE2M, DAP3, MCM3, TM9SF3, CDYL, NOP56, NDUFA9, CCT2, MRPS10, ZWILCH, HNRNPA2B1, ISG15, S100A16, MCM7, NONO, HP1BP3, HSP90AA1, CAPNS1, SRSF2, EIF4G2, USP3, ERLIN1, SRSF6, NOSIP, SEC23A, RPS8, PFN2, PSMD6, TOP2A, TP53BP1, STAU2, RPS15A, COX7A2, APMAP, SF3A1, LLPH, DDX18, ALCAM, SRPRA, WASF2, CAMK2D, ACIN1, PSMC2, GPD2, RACK1, RPL26, RPL35A, PRPF19, RPL10, RPL34, MRPS35, BYSL, XRCC5, ATP5F1A, SEC11A, HNRNPU, SPTAN1, FLCN, CPSF3, SGPL1, RPS27L, DNM1L, ENO1, CAND1, SDE2, SF3A3, TTC1, IARS1, MTHFD1, POLR1E, CD9, PPP1CB, AFG3L2, TMED9, AKAP8, RPL26L1, SEC61G, HEXIM1, MAGEA1, SEC22B, SEC24B, DLGAP5, KPNA1, RAD50, ITGA3, HMG20A, MTAP, ATAD3A, CCNB1, CORO1C, MYO1B, SMARCA4, DCAF1, TPR, RAB5B, ARFGAP1, RNPEP, PFKM, LGALS1, CBX1, USP10, CSE1L, SLFN5, CTSB, RAB34, VIRMA, CAVIN1, RPS12, FLNA, ZC3H18, ALYREF, DDOST, EIF3M, RLF, TRIM25, MRPL4, SMC2, CHD2, DBNL, EXOSC9, CD2AP, SKIC8, RPL14, RFC5, TPM4, GMPS, P4HB, THOC6, GNAI2, SET, KHDRBS1, RPS23, ARHGDIA, PPM1G, PTGES2, RWDD2B, ZNF462, KBTBD4, GATD3, CCDC47, GAPDH, ISOC2, GCN1, HSPH1, RPL27A, GLRX, RPL31, ING4, TMED2, DDX47, MRPS18C, MTDH, SLC25A3, DNAJC9, CTCF, WIZ, DECR2, ASCC3, DARS1, MEAF6, PRRC2A, KIAA0930, TBCB, BAG3, OTUB1, PRDX5, CAPZA2, ZMYM4, KTN1, PRRC2C, MRPS5, WDR18, RSF1, SRP9, HM13, EIF3L, H4C1, HNRNPM, PNO1, YRDC, PPIB, EIF3I, PSMC3, HDHD2, PTPN1, PODXL, MAGEB2, CBX5, PGLS, CLIC1, ISY1, PML, KRT18, FLOT2, EHMT1, ARF4, BZW2, RFC1, PTPN2, HNRNPD, PUM1, DCTPP1, SF1, TCAF1, ADI1, SMARCC1, SMARCD2, MYO1C, PSMC1, TIPRL, ABI1, NIPBL, WDR12, SYNCRIP, NHLRC2, C11orf98, PARK7, ZMYM2, NCOA5, SMARCA5, SAP30BP, CHMP1A, TFRC, RBBP7, TCP1, LRRC40, NOP58, MLEC, PTRH2, HSPD1, RSL1D1, BCAP31, PSME2, NASP, TARDBP, UBQLN1, EIF3H, ATP5F1C, KIF2A, RDH11, ERAL1, IPO4, MYL6, BIRC6, CPPED1, CTBP2, EIF2S1, ARL8B, BCAS2, SSR3, KIF11, VARS1, RBM27, THRAP3, SRRM2, VAT1, CSK, LMAN1, RPS3, LDHA, ZMPSTE24, PELP1, VAPA, RPRD2, QRICH1, DSP, FRMD8, TMED10, NCAPD2, TOR1AIP1, RPL32, FDFT1, PFKP, C8orf82, HMGCS1, NEDD1, AURKB, CIT, HACD3, ZRANB2, PDE12, HADHB, COPB1, GTF3C5, LRPPRC, PSMD7, LARP1, PCNA, GAR1, SMARCA1, CUL2, AIP, ADRM1, EMC3, UBLCP1, PAXX, FAR1, GALK1, GPX4, PGRMC1, ADAR, ARHGAP29, POLR2C, NUDC, PTMA, MCMBP, CTR9, LANCL1, NOP2, HUWE1, RAB1B, PPA1, DDX24, RPL4, HAT1, RPL3, PBDC1, CNP, ELOVL1, RPS19, DDX5, SNRPE, PRPF40A, LAMB3, HNRNPK, MRPS22, RECQL, MIDEAS, STIP1, RPL24, MRPS18B, RHOA, DYNC1LI1, DCTN2, HLA-B, RPUSD3, STAT3, SLC1A5, RPL28, TRMT112, TUBB2A, TMA16, SERPINH1, EIF3D, CRNKL1, PGAM5, CAPN2, PLPBP, MRE11, NUP93, DNAJA3, EIF3K, ZMYM3, BAG2, NCKAP1, ZNF644, PPIH, FBXL6, SQSTM1, MAPKAPK3, PREB, RPS6, PPP1CA, IKBIP, SEPTIN9, MPP1, MPG, PLS3, UBA1, IPO7, KCTD7, PSIP1, NUBP1, SUZ12, RCC1, FLII, MRPS31, EIF5B, RPL13, NOLC1, ACACA, FHOD1, THOC2, ARAF, MOV10, FUBP3, ZNF532, CCT4, TMEM33, PSMD11, FAU, PAICS, ILF3, AATF, GALNT2, HSD17B10, CUL4A, SMC4, RANGAP1, PYCR1, RBMX, TIMM50, TRIP13, DDX20, SCAMP3, TRIM22, PNN, PHF3, AURKA, RCOR1, PRPF31, MTREX, TRMT6, PCID2, DDB1, PDS5A, PRMT5, MAT2A, TSG101, HAGH, MAGOHB, TBC1D4, RAN, RTRAF, EIF2B4, PRPF38B, LUC7L, DKC1, COX4I1, DNAJC10, SPTBN1, SLC25A1, RPL30, EBNA1BP2, POLR2D, TXNDC5, RPS25, RALA, USP5, PSMD4, COPA, SRSF3, PSMD2, RPS2, ANP32A, IBA57, RRM2B, RUVBL2, NOL11, SLC3A2, RPL12, PSME1, PSMD3, QTRT2, DNAJB2, LBR, NTPCR, SERGEF, SLTM, TACC3, LTV1, JADE1, PLEC, TNPO1, CHTOP, PSMD13, MRPS27, SNX1, VRK2, STT3B, EIF3E, CHP1, USP9X, CCAR2, SAR1A, HDAC10, TPD52L2, FRYL, UBA6, ACTR1A, CAD, LUC7L2, AHNAK2, RPL37A, SCAF11, LAS1L, ACLY, SRPRB, UBAP2, RNPS1, SAFB, NEDD4L, SRRM1, KHSRP, THYN1, HCFC1, BSG, RTF2, RRM1, PUS1, EEA1, ATP5F1D, UQCR10, RPS27, S100A9, SRSF5, LPP, PARP2, KPNA2, XRCC6, RRP12, OCIAD2, RAB13, INCENP, TOP2B, GATAD2A, BUB3, PHGDH, EIF4A3, IL18, CPOX, SCD, HSPB1, COPB2, NUF2, M6PR, PSME3, RPL27, CBX3, MPHOSPH8, MAPK8, DNAJA2, AIMP2, LMAN2, CARHSP1, MRPS25, PPAT, TUBGCP2, MCTS1, ALDH7A1, UPP1, IWS1, IQGAP1, SH3KBP1, U2AF2, SF3B5, AP3B1, ZNF687, PES1, DNAAF5, ANLN, IPO9, SNAP23, MBD1, MAP2K3, MRPS14, LDHB, YBX1, SART1, FBXO22, ATL3, DUT, TRA2B, ARL6IP5, DNAJC7, TUBB4B, GNAS, PFN1, RPL6, STOML2, UFM1, CDC42, CYFIP2, RAD23B, CLTA, PCBP1, MVP, RCC2, GPHN, TRIM33, BRIX1, MRPS23, CTTN, SMNDC1, YTHDC1, XPC, DPYSL2, ORC5, NAP1L4, CLTC, CALD1, NIFK, SMARCC2, EXOSC4, AHCY, SCRIB, UBE2L6, NUP155, RBM25, EMC1, RPL10A, CYRIB, GTF2H3, TCF20, CACYBP, SRP19, COASY, RBM15, TRIM26, SUPT5H, DNMT3B, RIPK1, ATP5PO, ZC3H7B, APOBEC3C, EIF3F, PPHLN1, CYB5R3, RAMAC, RAB5C, MMS19, KARS1, BAIAP2L1, RCL1, TP53I11, MACF1, IPO8, RFC2, OGT, HDAC8, JUP, XPA, ATP5MG, SERBP1, H3-7, MRPS7, RPS9, ATXN2L, SEC24C, NCLN, PAF1, LMNB1, TUBB3, POGZ, MXRA7, NRDC, C1orf174, IAH1, RPL38, RALY, CCT8, POLR2E, RPLP2, FLNB, PSMF1, ATP1B3, RNH1, SUGT1, PBK, GEMIN4, STAU1, RPS11, TRAF1, PRDX1, CIP2A, SDHB, RPS18, GDI2, ATP6V1H, DDX17, RIOX2, RPL11, DENR, TMX1, POLR2B, CETN2, TRIM47, PLXNB2, SRBD1, RPL7, MFAP1, WDR77, CDK9, SSRP1, U2AF1, USP24, PLAA, ABCB7, TGFB2, HSP90AB1, PLIN3, CRKL, RPL8, PPIA, RAB7A, SEC61A1, RPL18, CYP51A1, SRSF9, PTGES3, NME7, HADHA, OAT, PARP1, ZNF207, HCCS, LYAR, MTA1, MRPS34, LUZP1, MAT2B, H1-1, SNRNP200, DUSP3, CENATAC, CTSD, PPIL1, PPP1R12A, KNTC1, TRIM28, MYBBP1A, PITPNB, S100A13, UBR5, CISD2, YTHDF2, PFAS, RANBP2, CUL4B, NACA, YWHAB, RPSA, PRDX2, RRAS2, YWHAZ, CHAF1B, G6PD, DHRS2, FTSJ3, RAE1, CD44, YTHDF1, DHX57, MRPS33, HSPA5, PMPCB, PPP2R1A, CMAS, ZNF512, MAGEA4, ACTL6A, KIF4A, WFS1, RPL15, PEF1, CENPM, DAD1, HDGFL2, RFC3, CSTB, EMC7, TXLNA, TENM3, EPHA2, EHMT2, AGPS, ALDH1B1, RBBP4, SH3GL1, ATE1, DDX50, MBOAT7, AAAS, RPS28, SDHA, CANX, PDHB, PCBP2, MRPS16, ELOB, SIN3A, CARMIL1, OSBPL10, RPS21, EDC4, RAB8A, SRP72, LRRC59, THUMPD3, NDUFS1, UEVLD, UBE2C, TGM2, SRSF4, MPP2, VPS37B, MRPS15, VDAC1, FADS2, NEK9, C8orf33, RTCB, ACADVL, ZNF280C, PDLIM4, LARS1, EXOSC2, TOP1, PPIL2, SSR1, SRSF11, OPA1, RPS24, CKAP5, PRKDC, SUV39H1, PHC2, AUP1, CYB5A, LSS, KPNB1, TCOF1, RHOT2, RBMXL1, DCD, EFTUD2, GOLGA4, HDGF, OLA1, HSDL2, SPCS3, EPRS1, NUP85, EEF1D, RAB10, CASP14, RRBP1, MVD, MSH2, RAB2A, SEC61B, HNRNPH2, PALLD, SSR4, RBP1, RPL21, ZW10, APOBEC3B, CYB5B, PKP2, PRDX6, IGF2R, BPTF, MRPS21, RPL19, MATR3, PDCD6, SRP14, LYZ, HNRNPF, PSMC5, PHB2, CARS1, PUM3, TIMM44, SNRPD2, SF3B1, GNB1L, MRPL12
Column: 41467_2022_31820_MOESM4_ESM.xlsx-Fig_1a-Gene_names

Genes (1395): TUFM, ALDH18A1, GNA13, CALCOCO1, ATXN10, SAR1A, UPP1, MTREX, HACD3, MTAP, HSPA8, PSMD9, XRN2, CAD, DAD1, PFKM, MRPS11, RPN2, MRPS6, CSE1L, CAPN1, ACIN1, RPS11, ISY1, IBA57, ITGA3, AIMP2, ZNF326, DNMT3A, RPS8, ASPH, PGAM5, CETN2, MRPS31, XPC, EBP, NEK9, SRSF11, YBX1, DUSP3, GRB2, TSPYL2, RCOR1, SPCS3, S100A9, SLC7A5, MBD3, MRPS24, NUBP2, TRA2A, AHNAK2, FLCN, CAPZA1, DNAJC13, SFXN3, PLS3, MAP4, SRP14, DERL1, RUVBL2, DYNC1I2, LRRFIP1, RELA, TRMT61B, KHDRBS1, RPL27, SSR4, HPRT1, STAU2, RCL1, PAXX, ZC3H7B, QTRT2, CKAP4, CKAP5, TIMM44, SLC25A5, GBF1, PHF3, HMG20A, ATP5MG, GNAI2, RAB1B, HNRNPK, SNRNP40, RFC3, CARM1, ATE1, TXLNA, TASOR, GATAD2B, RPL29, STAT1, UQCR10, FTO, PFAS, MRPS18C, RWDD2B, RPL35A, BAIAP2L1, RBM12B, BCAP31, ZMYM4, DKC1, RFC2, PCLAF, AATF, TOR1AIP1, TBCB, ZMYM3, RAB10, ATP5F1A, DNTTIP2, MPP2, RPL15, NEDD4L, CSNK2A2, TPX2, DHX9, NES, CDC20, DPYSL3, RBM39, RSL1D1, HDAC2, ADI1, HMGCS1, ZNF532, ARL15, ATP2A2, TRMT6, PDHB, EMC1, RALA, RRP1B, LUC7L2, RPRD1B, POLR2D, ELP6, PRDX1, SFN, ACTL6A, INCENP, GSK3B, RPL38, RPN1, PSMC1, RCC1, ATP1B3, PSMC3, RPL21, DHX57, ZNF207, TENM3, ATG3, CTNND1, MOV10, TRIM33, NAP1L1, XRCC6, CYFIP1, SAP30BP, RANGAP1, YWHAB, RPS28, NOSIP, SUZ12, SUPT5H, MSH6, THYN1, RPLP2, RAD23A, PGRMC1, COPB2, STIP1, RAB5C, RPL7A, GLOD4, ZFR, HNRNPF, ZMPSTE24, NACA, THOC1, NDUFV2, KIF23, SQSTM1, DNPEP, TRIM65, NIPBL, POGZ, KPNA1, RPS5, NRBP1, TCAF1, PNO1, USP3, ATL3, EIF2B1, LYZ, DCTPP1, PKP2, OAT, HNRNPH3, YWHAG, DLGAP5, HSPA14, TRIM5, SDHB, GMPS, PSMF1, RPL37A, TSN, ERCC2, H1-0, PSMC4, PPP2R2A, NASP, EIF2AK2, VIM, NUP85, RPL24, RPL3, CACYBP, DYNC1H1, XPO5, PCMT1, PSME1, PHF14, TBCD, SNX8, SH3GL1, EEF1G, CDKN2AIP, PNN, MLEC, PLEC, NTPCR, PKM, UBE2L6, LRRC59, TPM4, CAPZB, FKBP8, TUBB2A, M6PR, JUP, ACSL3, ATP5PF, RBMXL1, DSTN, YTHDC1, SYNCRIP, NUP155, ZC3H18, HLA-B, LDHA, GNAS, EEA1, PARP2, MYL6, PTPN1, MPHOSPH8, U2AF1, RCOR3, IPO9, NCOA5, MRE11, PPIH, HDAC6, PHB2, TEX10, VAPB, POLR2L, FDFT1, MRPS25, LDHB, CHORDC1, TMEM43, RPS17, SRSF5, RAB8B, MMS19, SPRYD4, MRPS26, ANKRD17, DNAJA1, RPL13, NME1, OSBPL10, FADS2, VPS28, MYO1B, MRPS9, XPO1, SEC61G, RPL11, RPL6, CYRIB, CHAF1A, CUL2, SDE2, TMED2, EIF5B, SSRP1, IGF2R, XRCC1, CCNB1, RPUSD3, STEAP3, MASTL, ACTR1A, RPL4, IPO8, CWF19L1, TUBB4B, CANX, SAFB, TACC3, STOML2, FTSJ1, RUVBL1, NCLN, FLNB, PSMC6, DDX18, HADHB, PARK7, MVP, CNP, GALNT2, HSDL2, AHNAK, ENO1, CHD2, WDR12, DNAJC9, HCFC1, STRAP, XRCC5, PDCD6IP, NSUN5, ILF3, ZMYM2, FABP5, GAPDH, RPL30, FLOT1, SLC25A1, AP3M1, PGLS, SF3B2, DDX47, DDX21, TSG101, ARFGAP3, TP53I11, NOL9, PRKRA, IPO4, NOP2, DPM1, BSG, LIG3, NSF, PAICS, VRK3, IDH3B, CTPS1, NOL11, VPS37B, SRP68, CAPZA2, MYBBP1A, MSH2, CYB5R3, SMARCC1, SERGEF, SAP18, MBD2, POLR2H, CTSD, HSPD1, TTLL12, SRP19, SRBD1, LAS1L, SLC2A1, BAG2, RPS25, HNRNPH2, ALDH1B1, GALK1, DDX17, SRSF3, HSPA4, LUC7L3, RDH11, H1-10, PRDX2, CTNNBL1, PSMD3, RALY, MRPL38, IKBIP, EIF4E, PRKAR2A, PRKDC, CAST, SMARCB1, AHCY, EIF6, EZHIP, WDR45B, DOCK7, TRA2B, NOP58, MIF, SLC3A2, YWHAE, PARP1, RAB8A, TARDBP, SNRPA1, RBMX, VIRMA, MRPS33, FN3KRP, RPS24, PRRC2A, CHAMP1, HSPA5, PML, GRWD1, SRRM1, ATXN2L, RTCB, SRRT, QRICH1, YTHDF1, CYC1, FARSB, FAM120A, IAH1, KIF4A, RPL12, GDI2, KBTBD4, C11orf98, HM13, NAP1L4, UQCRC2, FUBP3, SKIC8, FHOD1, WDR18, PHGDH, FASN, TXNL1, POLR2A, JADE1, CENPM, SPAG5, CTNNA1, ZNF687, TIGAR, DHX30, MCM5, RAMAC, KARS1, XRN1, COX4I1, IPO7, PRMT5, FLII, LBR, PALLD, PPIB, HSPH1, EMC7, NONO, RPS21, MRPS21, NOLC1, CTBP2, HNRNPR, CIAO3, BANF1, RPS9, MCM7, ARL8B, ANXA11, MATR3, GNB1L, AUP1, TIMM50, BRIX1, PDS5A, PSMD4, YWHAZ, SEC22B, MYH9, FBXL6, ERLIN1, SF3A3, GCLM, CHP1, STT3A, MAP2K3, TMPO, SART1, RAB34, HSPBP1, RPL18, ELAVL1, ACP1, MRPS22, SLC16A1, COASY, RAB7A, ACLY, ELOVL1, SEC61B, RPL7, ACAD9, RPL26, RPL27A, LUZP1, MCM3, PSIP1, STXBP3, DNAJC10, MTPAP, ZNF462, CNOT1, UFM1, RANBP2, DHX36, PHC2, TCOF1, RPL9, CDC73, HNRNPA2B1, CSK, RBM15, CHD4, MRPS23, BPTF, RBM25, GMDS, DEK, RPL26L1, GIGYF2, ZC3HAV1L, BZW2, RRAS2, WIZ, G6PD, PPHLN1, GATD3, C8orf33, SNRNP70, SRSF4, EIF4G2, RFC4, VAPA, CDC42, NME7, STAU1, HDGFL2, RRP12, TAGLN2, DOK1, PUM3, MRPS5, KNTC1, CAMK2D, APMAP, BMS1, MAPK8, MRPS28, SIN3A, SLTM, GTF2H3, MAGOHB, PTRH2, NCAPG, UBTF, KPNB1, VARS1, PES1, IWS1, PABPC4, CHAF1B, FARSA, MRPS10, PFN1, USP10, PODXL, EIF3D, MXRA7, DNAJA2, CETN3, TPR, APOBEC3B, MBOAT7, OGT, DNAJA3, RAB13, SEC23A, RAB14, PELO, PPP2R1A, EIF3M, RPL32, CYB5A, TRIP13, XPA, BCLAF1, SNRNP200, CDK2, SEC23B, CIT, HLA-A, CRNKL1, RPL18A, PTMA, FRMD8, DNAJC7, NCAPD2, ITPA, BZW1, GGCT, KIF20A, EPRS1, DDX27, DAGLB, SMC4, RTF2, VRK2, MAT2A, TBC1D4, BUB3, ZCCHC8, SNX1, UBQLN1, MPG, CCDC47, SRPRA, HADHA, DNM1L, CLTC, MBD1, DNMT3B, MRPL15, PMPCB, P4HB, HSP90AB1, HNRNPD, CCT8, MACF1, RPL14, EIF3A, CLTA, DNAAF5, SMARCA4, RNPS1, KTN1, POLR2B, OTUB1, SPCS2, XPO7, MRPS35, IKBKG, H3-7, RNF213, USP24, LMNA, COPA, AKAP8, NDUFS1, TECR, PHB1, PSMC2, FXR1, IQGAP1, SEC11A, PABPC1, MDC1, HNRNPAB, IMPDH2, KCTD6, DIMT1, CUL4B, GATAD2A, LAMB3, PCBP1, AFG3L2, CUL4A, SLAIN2, FAM120B, ZNF512, SMARCA1, ATP5PB, MAPKAPK3, RNPEP, TXNDC5, EIF3L, SRPK1, SRSF6, SH3KBP1, PLPBP, PSMC5, ABHD14B, RAB6A, EED, ISOC2, FAR1, MOCS2, SCAF11, GPD2, USP7, NCKAP1, RPL36, HDAC8, CORO1C, FBXL18, PRPF19, PTPN11, HCCS, PCBP2, MOGS, DNAJB2, RPL28, TUBB, DDX24, MIDEAS, NUP107, PRPF8, TGM2, FRG1, TRNT1, BAZ2A, AURKA, SFXN1, ITGAV, CNN3, DDB1, NFKB2, CSRP2, NUCLEOLIN, NEIL2, SH3GLB1, DBNL, WDR76, VDAC1, DSP, SPTLC2, SRP72, RAD50, RPSA, RPS14, TRIM22, DDB2, LYPLA2, PITPNB, BIRC6, SF3A1, SLC25A3, ANP32A, RPS3A, CLUH, DDX1, EDC4, YRDC, MTA2, SCRIB, SEC24C, MRPL12, PPM1G, HSP90AA1, POLDIP3, STAT3, APOBEC3C, TMA16, AP3B1, ERO1A, TM9SF3, TXN, TRAF1, RRM1, CDC5L, RPRD2, SMNDC1, SURF4, ATAD3A, CYP51A1, S100A16, WFS1, AMPD2, PCID2, NSDHL, RPL23, DUT, LETM1, RPL10, PALM2AKAP2, C1orf174, PSME3, KRT18, IL18, SKP1, CD2AP, TTC1, MFAP1, RPL8, SHC1, LARS1, CBX2, EIF3G, LRRC40, TRIM28, DARS1, NUDC, RRBP1, VDAC2, CYB5B, SNW1, AIMP1, DDX5, RAE1, SRP9, PCNA, AHDC1, PUS1, UBLCP1, RAB21, DDX20, RBM8A, RPL34, PLIN3, DHRS2, RIOX2, LARP7, POLD2, HNRNPM, RACK1, CLU, CCT6A, EPHA2, SRSF1, UBA6, BCAT1, NPM1, TOP1, CHTOP, SMARCE1, TNS3, MTHFD1, DPYSL2, CCT5, PRPF38B, PSMD7, THOC6, DCAF1, FRYL, ZNF185, MTHFD1L, KIF22, MCTS1, SF3B5, DLAT, PTBP1, RHOT2, PSMD2, ADAR, ATP5F1D, SLC25A13, THUMPD3, EIF3B, RRM2B, NAA40, HNRNPH1, LMAN1, PPAT, MYOF, RAB18, UBR5, CCT2, PSMD6, ZW10, GNL3, ANLN, EEF1B2, THOC2, RPS27L, UMPS, CSTB, EFTUD2, PPIL1, SDHA, ATP1A1, MRPS2, LPP, ABCF1, MTDH, TFRC, C1QBP, CTSB, ZNF280C, GTF2H4, TSR1, U2AF2, SQLE, ATP5F1C, RPS27, KPNA2, PRDX3, SRRM2, PAF1, RPLP1, RPP30, SNAP23, CARS1, GEMIN5, COPB1, NUP93, MRPS15, PDIA6, ATP5PD, TRIM25, CARHSP1, CIAPIN1, SRSF7, CCT4, DSG1, CDC37, PSMD8, UHRF1, WASF2, SENP7, NIFK, PPA1, RNH1, MTA1, USP5, RNF2, MRPS27, KAT7, TRMT112, SRSF9, HNRNPA0, FLOT2, EXOSC7, PUM1, NDUFS3, GCN1, EIF2S1, KMT2A, PRPF40A, SSR1, MAGEA4, TCF20, GOLGA4, NCAPH, RARS1, UBE2M, KIF5B, SSR3, TONSL, HSPB1, SMCHD1, LGALS1, DAP3, PUF60, AURKB, ADA, PPIL2, KDM1A, CTTN, GFPT1, ERH, RPL10A, ABI1, ARF4, RBBP4, LUC7L, MCMBP, PDE12, CFL1, CWC15, PLCD3, ELOB, RAD23B, RPS13, MAT2B, ALDH7A1, ALYREF, HMMR, PDIA3, NRDC, KPNA3, RAB1A, SNRPD2, NKRF, EXOSC2, PCYOX1, POLR1E, DCD, ARAF, TSPYL5, ANP32B, MAGEB2, LRPPRC, ZNF644, ANXA1, EEF1D, NUF2, EXOSC4, HNRNPC, BCCIP, HDAC10, POLR2E, LLPH, TOP2B, CISD2, LEO1, GLRX, ISOC1, ESYT1, PELP1, ZRANB2, RCC2, HNRNPU, CHEK1, EMC3, ARID2, KIF11, CMAS, UEVLD, FLNC, MKI67, MPP1, SF1, SMC2, ERAL1, CDYL, FBL, ARL6IP5, VCP, ZFP36L1, CTR9, PBK, ADRM1, TRMT1L, MRPL4, SMYD5, PTPN23, ADNP2, FAU, NOP56, MYO1C, RBP1, SMAP1, PRMT1, ELOC, CTCF, U2SURP, DCTN2, ARFGAP1, SNRPD1, CPPED1, FBXO22, AHCTF1, RPS15, CPOX, GSR, NAT10, SAFB2, UBE2L3, KDM2A, GNG12, SNRPE, ACO2, TOP2A, CCDC9B, GANAB, POR, SUV39H1, EIF3F, LANCL1, GTF2H1, CNN2, TRIP12, ILF2, PYCR1, TP53BP1, SRSF10, CHLSN, TRIO, IARS1, SMARCC2, PRDX4, SLC25A6, RTF1, PSMD11, ATP6V1H, HDHD2, SF3B1, BAG3, MAGEA1, PTGES2, ATOX1, RBM22, PHLDB1, PPP1CA, SLIRP, FTSJ3, RPS20, CCT7, PRDX6, RRM2, PRPF6, TNPO1, CBS, CENATAC, LMNB1, RPS19, SCFD1, EIF2B4, GART, EIF3K, COPS6, PDCD6, HDGF, DENR, TMED10, CAND1, BCAS2, HAT1, RER1, PTCD3, STT3B, USP9X, EFHD2, CAVIN1, EBNA1BP2, TUBA1B, EIF3H, DDX50, GPHN, SPRYD7, OPA1, SEC61A1, ACACA, RAB5B, PREB, ADNP, BYSL, DRG1, DDOST, GCLC, PTGES3, PEF1, RPS12, PARS2, SFPQ, ASCC3, DNMT1, CRKL, DECR2, MYD88, CASP14, CDK9, NUP160, SCD, CCAR2, NCBP1, RLF, OCIAD2, SET, IPO11, MVD, HDAC1, PBDC1, EXOSC9, HAGH, PPIA, EIF3I, RPS2, GTF3C1, SPTBN1, MRPS14, PDLIM4, LANCL2, RTN4, SUPT6H, RPS18, EIF3E, ARHGDIA, ABCB7, SCAMP3, PGRMC2, WDR77, TPD52L2, HNRNPL, PFN2, LRRC47, RSF1, NUP133, ISCA2, NUMA1, GTF3C5, MRPS34, GPX4, PPP1CB, MAGED2, ATP5F1B, ZWILCH, MRPS7, RBBP7, RPL35, RHOA, ZMYND8, DSC1, HSPA9, SGPL1, TCP1, PDCD2L, SERPINH1, PLXNB2, ALCAM, ARHGAP29, ARGLU1, OGFR, NUBP1, C8orf82, RPS3, PPP1R12A, CARMIL1, YWHAQ, CARMIL2, GAR1, CD44, LTV1, RTRAF, CAMK2G, SEC24B, GEMIN4, CIP2A, MEAF6, RECQL, YTHDF2, ERCC3, OLA1, NUDT16L1, SF3B3, BAZ1B, ZNF638, NHLRC2, CCT3, VAT1, RFC5, EIF2B2, LYAR, AAAS, SUPT16H, RAP1B, LARP1, PRRC2B, MACROH2A1, DHX8, TRIM47, NEDD1, LPCAT3, CLIC1, UBAP2, TK1, RFC1, TMEM33, CD9, ATP5PO, WTAP, SUGT1, PSME2, KIN, EEF2, KIFC1, MRPS18B, TRIM26, EEF1A2, EIF4A3, KIAA0930, ZC3HAV1, ING4, SMARCA5, HSD17B10, UBR4, MACROH2A2, ORC5, UBXN1, TGFB2, ZC3H11A, TMED9, SERBP1, POLR2G, SRSF2, ITGB1, ACADVL, METAP1D, SLFN5, S100A13, CWC22, PRDX5, CAPNS1, CALD1, UBA1, IPO5, HEXIM1, SLC1A5, CHMP1A, UBE2C, PRRC2C, SRM, PSMD13, FLNA, EMD, RPL22, H4C1, EIF2B3, CAPN2, RPS15A, PTPN2, EIF4G1, POLR2C, DLG1, ARL1, LMNB2, RAB2A, HUWE1, RPL5, EHMT1, PLAA, CYFIP2, RPS23, NDUFA9, AIP, H1-1, LSS, DHX15, NFU1, SCAF1, MRPS16, YBX3, RBM27, HSD17B11, HP1BP3, DYNC1LI1, SPTAN1, PSMD1, TUBB6, RIPK1, PPME1, GTF3C4, CPSF3, SRPRB, RPL23A, LMAN2, TMX1, TUBB3, RAN, ATP2B1, SYNE1, TUBGCP3, THRAP3, EHMT2, RPL31, RPS7, RPL19, RPS6, KIF2A, RNMT, CNOT12, AGPS, COX7A2, PFKP, KHSRP, SMARCD2, TUBGCP2, ISG15, KCTD7, KIF2C, UQCRC1, HNRNPA3, TIPRL, PRPF31
Column: 41467_2022_31820_MOESM4_ESM.xlsx-Fig_1b-Gene_names

Paper: PMC9376112 (part 1 of 2)
